Paper: PMC4246417
Source: Rummagene, which extracts columns of genes from supplementary tables. Genes are given as human symbols even where the study used another organism, and not in the table's order.

Column: ncomms6592-s2.xlsx-top181_for_supplementaltableart-Nearest_gene
Caption: Supplementary Data 1Overview of the 181 P-DMRs
Genes (130): ACOXL, ALDH4A1, ANP32A, APEX1, AR, ASS1, BABAM2, BAK1, BANP, BCL11B, BMX, BSND, CA7, CAPN1, CARD19, CCDC57, CCDC9B, CD5, CD6, CDH23, CLEC11A, CLSTN1, COL21A1, CPT1A, CPXM1, CROCC, CRPPA, CXXC5, CYFIP2, DAPK2, DDX18, DEFA5, DHRS4L2, DHX34, DNMT1, DOCK1, DYSF, EEIG1, EHD1, EMID1, ENAH, ERG, F2RL3, FAM53B, GABBR2, GAL3ST3, GATA4, GHRHR, GPR132, GPSM1, GREB1, HDAC4, HGFAC, HIF1AN, HOXD3, IL2RA, INSR, IRS2, ITPKB, JADE3, JPH3, KCNAB2, KLF13, KLF6, LAMA2, LDLRAD1, LRP5, LSM14B, MAP9, MED25, MLN, MPPE1, MRTO4, NEU4, NUP43, OR4F17, PAX3, PCDH8, PFKP, PHF11, PLSCR1, PPDPF, PRCC, PRKAG2, PRKAR1B, PRR19, PRR5, PRTN3, PTPN20, RAPGEF1, RBM19, RFTN1, RNF144A, RPTOR, SBNO2, SCARB1, SCUBE1, SLC44A4, SLC45A1, SMAD7, SNAI1, SPACA5, ST3GAL6, STX1A, SUN2, TBC1D14, TBCD, TENM2, TFAP2C, TMEM121B, TMEM65, TNP1, TRIM11, TSEN2, TTLL1, VAPA, WNK2, WNT9A, YY1AP1, ZBTB38, ZBTB7B, ZC3H12D, ZCCHC14, ZCCHC24, ZFP36L1, ZIC1, ZIM2, ZNF251, ZNRF1, ZP3

Column: ncomms6592.nxml--Nearest_gene_kb; ncomms6592.nxml--P-DMR
Caption: the six P-DMRs were virtually identical to those in the discovery set (48 individuals; **Table 3**)  P-DMRs are specific for pre-April pregnanciesSMAD7CDH23INSRRFTN1CPT1AKLF13
Genes (6): CDH23, CPT1A, INSR, KLF13, RFTN1, SMAD7
